Paper: PMC4251850 (part 5 of 5)
Source: Rummagene, which extracts columns of genes from supplementary tables. Genes are given as human symbols even where the study used another organism, and not in the table's order.

Column: 12953_2014_50_MOESM2_ESM.xlsx-14_Panc1_secretome-gene_symbol
Genes (963): A2M, AARS1, AARS2, AASDHPPT, ABRACL, ACAT2, ACLY, ACO1, ACOT7, ACTB, ACTBL2, ACTG1, ACTN1, ACTN4, ACTR1A, ACTR2, ACTR3, ADAM15, ADAM17, ADAM9, ADGRG6, AGA, AGR2, AGRN, AHCY, AHNAK, AHSA1, AIFM1, AIMP2, AK1, AK2, AKAP12, AKR1A1, AKR1B1, AKR7L, AKT2, ALCAM, ALDOA, ANG, ANGPTL4, ANKRD30B, ANKZF1, ANP32A, ANP32B, ANP32E, ANPEP, ANXA1, ANXA11, ANXA2, ANXA4, ANXA5, AP2B1, APEX1, APLP2, APOA1, APOE, APOH, APP, APRT, ARCN1, ARF1, ARF3, ARHGDIA, ARL3, ARL8B, ARPC1B, ARPC2, ARPC3, ARPC5L, ARSA, ASNS, ASRGL1, ATF6B, ATIC, ATP5F1B, ATP6AP1, ATP6AP2, ATRN, AXL, B2M, B3GALT6, B3GAT3, B3GNT7, B4GALT1, B4GALT5, BAG2, BAIAP2L1, BAX, BCCIP, BGN, BID, BKGD, BLMH, BLVRA, BMP1, BPNT1, BPNT2, BROX, BSG, BTD, BUB3, C11orf68, C1QBP, CA11, CA2, CA8, CAB39, CACHD1, CACYBP, CAD, CALR, CALU, CANX, CAPG, CAPZA1, CAPZA2, CAPZB, CARHSP1, CARS1, CAT, CAVIN1, CBR1, CBR3, CBX1, CBX5, CCDC125, CCDC27, CCDC88B, CCN1, CCN2, CCT2, CCT3, CCT4, CCT5, CCT6A, CCT7, CCT8, CD109, CD44, CD46, CD59, CD63, CD70, CD81, CD9, CDC42, CDCP1, CDH1, CDH2, CDK10, CDK2, CDK3, CELSR1, CES1, CFB, CFD, CFL1, CFL2, CGREF1, CHID1, CHORDC1, CHST14, CKB, CLDN6, CLIC1, CLIC4, CLN5, CLNS1A, CLSTN1, CLTC, CLU, CMBL, CMPK1, CNBP, CNDP2, CNPY2, COL11A1, COL12A1, COL18A1, COL1A1, COL27A1, COL5A2, COL6A1, COL6A2, COMMD3, COPA, COPB1, COPE, COPS4, COPS5, CORO1B, CORO1C, COTL1, CP, CPA4, CPD, CRABP2, CRIM1, CRK, CRKL, CRTAP, CRYZ, CS, CSE1L, CSF1, CSPG4, CSRP1, CST3, CTBS, CTHRC1, CTPS1, CTSA, CTSB, CTSC, CTSD, CTSL, CTSZ, CUTA, CYB5R2, CYCS, CYFIP1, CYRIB, DAG1, DARS1, DCPS, DCTD, DCTN2, DCTPP1, DCUN1D1, DDAH1, DDAH2, DDR1, DDT, DDX6, DENR, DKK1, DKK2, DKK3, DNAJB11, DNAJC9, DNASE1L1, DNASE2, DNPH1, DPYSL2, DSC2, DSG2, DSP, DSTN, DUT, DYNC1H1, DYNLT1, ECE1, ECH1, ECHS1, ECI1, EEF1A1, EEF1A2, EEF1B2, EEF1D, EEF1G, EEF2, EFCAB5, EFEMP1, EFHD2, EFNA5, EGFR, EIF1, EIF2B1, EIF2B2, EIF2S1, EIF2S3, EIF3B, EIF3F, EIF3I, EIF3J, EIF3L, EIF3M, EIF4A1, EIF4A2, EIF4E, EIF4G1, EIF4H, EIF5A2, EIF6, ENO1, ENO2, ENO3, ENOPH1, EPB41L2, EPCAM, EPDR1, EPHA10, EPHA2, EPHA7, EPHB2, EPHB4, EPRS1, ERAP1, ERO1A, ERP29, ESD, ESYT1, ETF1, EXTL2, EZR, F11R, FAH, FAM20B, FAM3A, FAM3C, FASN, FAT4, FBLN1, FBXO2, FDPS, FJX1, FKBP2, FKBP3, FKBP4, FLG2, FLNA, FLNB, FLNC, FSCN1, FSTL3, FTH1, FTL, FUCA1, FUCA2, G3BP1, G6PD, GALNS, GALNT1, GALNT2, GALNT7, GALNTL6, GANAB, GAPDH, GART, GBA1, GC, GCNT2, GDF15, GDI1, GDI2, GFUS, GGCT, GGH, GJC1, GLA, GLG1, GLO1, GLOD4, GLRX3, GLUD1, GM2A, GNAI2, GNAI3, GNAS, GNB1, GNB2, GNPDA1, GNPDA2, GNPNAT1, GNS, GOLM1, GOT1, GOT2, GPC1, GPC4, GPRC5A, GRB2, GRHPR, GSN, GSS, GSTM3, GSTO1, GSTP1, GSTT1, H2AC1, H2AZ2, H2BC21, HAPLN3, HBB, HDDC2, HDGF, HEBP2, HEG1, HEXA, HEXB, HINT2, HLA-A, HLA-B, HLA-C, HMGB1, HMGB2, HMGB3, HNRNPA2B1, HNRNPAB, HNRNPC, HNRNPCL1, HNRNPD, HNRNPF, HNRNPK, HPCAL1, HPRT1, HPX, HRAS, HSD17B10, HSD17B4, HSP90AA1, HSP90AB1, HSP90B1, HSPA4, HSPA5, HSPA8, HSPB1, HSPBP1, HSPD1, HSPG2, HSPH1, HTRA1, HUWE1, HYOU1, IAH1, ICAM1, ICAM5, IDH1, IDI1, IFI30, IFT25, IGF2R, IGFBP2, IGFBP4, IGFBP6, IGFBP7, IGFBPL1, IGK, IGL, IL18, IL6ST, ILF2, IMPA1, IMPDH2, INHBB, INS, IPO5, IPO7, IPO9, IQGAP1, ISG15, ISOC1, ISYNA1, ITGA2, ITGA3, ITGA5, ITGA6, ITGAV, ITGB1, ITGB5, ITGBL1, ITM2B, KANK1, KANSL3, KARS1, KIAA1549, KPNB1, KRT12, KYAT3, L1CAM, LACTB2, LAMA4, LAMA5, LAMB1, LAMB2, LAMC1, LAMC2, LAMP2, LAMTOR2, LAMTOR3, LANCL1, LAP3, LARS1, LDHA, LDHAL6B, LDHB, LFNG, LGALS1, LGALS3BP, LGMN, LIPA, LMAN2, LMNA, LNPEP, LSR, LTA4H, LTBP1, LTBP2, LTBP3, LXN, LYPLA1, MAGOHB, MAN1B1, MAN2A1, MAN2B2, MANBA, MANEAL, MANF, MAPK1, MAPRE1, MAT2A, MAT2B, MBTPS1, MCAM, MDH1, MDH2, MDK, ME1, MEGF8, MEMO1, MET, METRN, METRNL, MFGE8, MGAT5, MINPP1, MITD1, MIX23, MMP14, MMP2, MMP7, MOB1A, MOCS2, MPP1, MRC2, MRTO4, MSN, MUC1, MUC5AC, MVB12A, MXRA5, MXRA8, MYADM, MYDGF, MYG1, MYH9, MYOF, NAA25, NACA, NAGK, NAGLU, NAMPT, NAP1L1, NAP1L4, NAPA, NAXE, NECTIN2, NEDD8, NES, NEU1, NID1, NIF3L1, NIT2, NME2, NME3, NOTCH2, NPC2, NPEPPS, NPM1, NRAS, NRBP1, NRDC, NRP1, NRP2, NSFL1C, NT5DC1, NT5E, NUCB1, NUCB2, NUCLEOLIN, NUDC, NUDCD1, NUDT1, NUDT16, NUDT2, NUDT21, NUDT3, NUDT5, NUTF2, NXPE3, OLA1, OLFML2A, OSMR, OSTF1, OTUB1, OVCA2, P3H1, P3H4, P4HB, PA2G4, PAFAH1B1, PAFAH1B2, PAFAH1B3, PAK2, PAM, PARK7, PBDC1, PCBD1, PCBP1, PCBP2, PCMT1, PCNA, PCOLCE2, PDCD5, PDCD6, PDCD6IP, PDE4D, PDIA3, PDIA4, PDIA6, PDXK, PEBP1, PEPD, PFAS, PFDN4, PFDN5, PFN1, PFN2, PGAM2, PGD, PGK1, PGLS, PGM1, PGM3, PGP, PHLDA2, PIR, PITHD1, PITPNB, PKM, PLA2G15, PLAU, PLEC, PLOD1, PLOD3, PLPBP, PLS3, PLXNB2, POMK, POTEE, PPA1, PPCS, PPIA, PPIB, PPIC, PPIE, PPP1CA, PPP1CB, PPP1CC, PPP1R14A, PPP2CA, PPP2R1A, PPP4C, PPT1, PRCP, PRDX1, PRDX3, PRDX4, PRDX5, PRDX6, PRKACA, PRKAR1A, PRKCSH, PRMT1, PRNP, PROCR, PROS1, PRPF19, PRPS1, PRSS22, PRSS23, PSAP, PSAT1, PSMA1, PSMA2, PSMA3, PSMA4, PSMA5, PSMA6, PSMA7, PSMB1, PSMB2, PSMB3, PSMB4, PSMB5, PSMB6, PSMB7, PSMC3, PSMC4, PSMC6, PSMD1, PSMD13, PSMD14, PSMD2, PSMD3, PSMD6, PSMD8, PSME1, PSME2, PSME3, PSPH, PTBP1, PTGES3, PTGR1, PTK7, PTPA, PTPRF, PTPRJ, PTPRK, PTPRS, PTX3, PVR, PYCARD, PYGB, PYGM, QNG1, QPCT, QSOX1, QSOX2, RAB10, RAB11B, RAB1B, RAB21, RAB22A, RAB27B, RAB2A, RAB5B, RAB5C, RAB6B, RAB7A, RAB8A, RACK1, RALA, RAN, RAP1B, RAP2B, RAP2C, RARS1, RBBP4, RBBP7, RBM3, RBM8A, RBP4, RCN1, RDX, REV3L, RGMB, RHOA, RHOG, RIC8A, RNASE4, RNF213, RNH1, RNPEP, RO60, ROBO1, RP2, RPE, RPL10A, RPL11, RPL12, RPL23, RPL30, RPL5, RPLP0, RPLP1, RPLP2, RPS10, RPS13, RPS15A, RPS16, RPS19, RPS2, RPS23, RPS24, RPS25, RPS3, RPS3A, RPS4X, RPS5, RPS6, RPS7, RPS8, RPS9, RPSA, RRAS, RRAS2, RRM2, RSU1, RTN4, RTRAF, RUVBL1, RUVBL2, S100A11, SCIN, SDC1, SDC4, SDCBP, SDF4, SDK1, SECTM1, SEMA3A, SEMA3C, SEMA4B, SEMA7A, SEPTIN11, SERBP1, SERPINA5, SERPINB1, SERPINB6, SERPINE1, SERPINI1, SET, SEZ6L2, SF3B6, SFN, SFRP1, SGTA, SH3BGRL, SIL1, SKIC8, SKP1, SLC16A3, SLC1A5, SLC26A2, SLC4A7, SLC7A5, SLC8A1, SMS, SNAP91, SNRPB, SNRPD3, SNX12, SOD1, SOD2, SORD, SORL1, SPARC, SPR, SPTAN1, SPTBN1, SRM, SRP14, SRPX2, SRSF1, SSB, SSBP1, SSU72, ST13, STC2, STIP1, STMN1, STOM, SUMF2, SYNCRIP, TAGLN2, TALDO1, TATDN1, TBR1, TCP1, TFPI, TFRC, TGFB1, TGFB2, TGFBI, THBS1, THBS3, TIGAR, TIMM50, TIMP1, TIMP2, TIPRL, TK1, TKT, TLN1, TMEM132A, TMEM214, TOLLIP, TOR1B, TOR4A, TP53I3, TPI1, TPM3, TPP1, TPT1, TRAP1, TRHDE, TRIM23, TRIM25, TSG101, TSN, TSNAX, TSPAN15, TSPAN4, TSPAN6, TTLL3, TUBA1A, TUBA1B, TUBA1C, TUBA4A, TUBA4B, TUBB, TUBB3, TUBB4B, TWF1, TWF2, TXN, TXNDC12, TXNL1, TXNRD1, TYMS, UAP1, UBA1, UBE2D2, UBE2I, UBE2K, UBE2L3, UBE2N, UBR4, UCHL3, UGDH, UGP2, ULBP3, UNC5C, UPP1, UROD, USP14, VAPB, VASN, VBP1, VCL, VCP, VGF, VIM, VPS26A, VPS37B, VTA1, VWA1, WARS1, WDR1, WDR77, WNT2B, XPO1, XPO5, XXYLT1, XYLT2, YWHAB, YWHAE, YWHAG, YWHAH, YWHAQ, YWHAZ, ZPR1

Column: 12953_2014_50_MOESM2_ESM.xlsx-17_secretome_HPDE-GS_gene_symbol
Genes (871): A2M, A2ML1, AARS1, ABCE1, ABHD10, ABHD14B, ABI3BP, ACAA2, ACAT2, ACLY, ACOT7, ACP1, ACTB, ACTG1, ACTN1, ACTN4, ACTR10, ACTR1A, ACTR2, ACTR3, ACY1, ACYP1, ADAM10, ADAM15, ADAM9, ADAMTS1, ADGRG1, ADGRG6, ADH5, ADK, ADPRS, ADSS2, AGA, AGBL1, AGRN, AHCY, AHSA1, AIMP2, AK1, AK2, AK3, AKR1A1, AKR1B1, AKR1C3, AKR7A2, ALDH1A1, ALDH3B1, ALDOA, ALDOC, ALYREF, ANP32A, ANP32B, ANP32E, ANXA1, ANXA2, ANXA3, ANXA4, ANXA5, ANXA8, APCDD1, APEX1, APLP2, APOC1, APOE, APOH, APP, ARF1, ARHGAP1, ARHGDIA, ARPC1A, ARPC2, ARPC3, ARPC5, ARPC5L, ASAH1, ASS1, ATOX1, ATP6AP1, ATP6V1C1, ATRN, B2M, B3GAT3, B4GALT1, BCAT1, BCAT2, BGN, BKGD, BLMH, BLVRA, BLVRB, BMP1, BPNT1, BROX, BZW1, C1QBP, C1R, C3, CA2, CAB39, CACYBP, CAD, CALR, CAND1, CANT1, CAPG, CAPZA1, CAPZA2, CAPZB, CAST, CAVIN1, CBFB, CBR1, CBX3, CBX5, CCAR2, CCDC110, CCDC15, CCDC25, CCDC3, CCDC80, CCN1, CCN2, CCT2, CD109, CD44, CD81, CDC37, CDC50A, CDH1, CDH3, CDK10, CDK3, CDK6, CDV3, CEL, CELSR2, CFAP20, CFB, CFI, CFL1, CFL2, CHADL, CHID1, CHMP4B, CHST14, CIRBP, CKB, CKMT2, CLIC1, CLIC3, CLIC4, CLN5, CLSTN1, CLSTN3, CLTC, CLU, CMPK1, CNBP, CNDP2, CNOT12, CNPY2, COCH, COL12A1, COL16A1, COL18A1, COL7A1, COPE, COPS2, COPS3, COPS5, COPS6, COPS7A, COPS7B, COPS8, COTL1, CPA4, CPE, CPVL, CRABP2, CRIM1, CRIP2, CRK, CRKL, CS, CSE1L, CSNK1A1L, CSNK2A1, CSNK2A2, CSPG4, CSRP1, CST3, CST6, CSTA, CSTB, CTSA, CTSB, CTSC, CTSD, CTSH, CTSL, CTSV, CTSZ, CUTA, CXCL10, CXCL14, CXCL16, CYCS, CYFIP1, CYRIB, DAG1, DBI, DCD, DCPS, DCTN2, DCUN1D1, DDAH1, DDAH2, DDB1, DDR1, DDT, DENR, DERA, DKK3, DNAJC8, DNAJC9, DNASE2, DNMT3A, DNPH1, DPP7, DRG1, DSC2, DSC3, DSG1, DSP, DSTN, DTD1, DUT, DYNC1H1, DYNLL1, DYNLL2, ECH1, ECI1, ECM1, EEF1A1, EEF1A2, EEF1B2, EEF1D, EEF1G, EEF2, EFCAB5, EFEMP1, EFNA5, EFNB1, EFTUD2, EGFR, EIF1AD, EIF1B, EIF2B2, EIF2S1, EIF3C, EIF3H, EIF3I, EIF4A1, EIF4A2, EIF4A3, EIF4G1, EIF4H, EIF5A2, EIF6, ENO1, ENO2, ENO3, ENOPH1, EPPK1, ERAP1, ERAP2, ERH, ERP29, ERP44, ESD, ESYT1, EXTL2, F7, FABP5, FAH, FAHD1, FAHD2B, FAM3C, FASN, FAT2, FBLN1, FBLN2, FBN1, FBXO2, FDPS, FEN1, FGFBP1, FHL2, FJX1, FKBP1A, FKBP2, FKBP3, FLG2, FLNA, FLNB, FLNC, FN1, FNTA, FRAS1, FSCN1, FST, FSTL1, FSTL3, FTH1, FTL, FUCA2, G3BP1, GAA, GALM, GALNS, GALNT2, GANAB, GAPDH, GART, GAS6, GATM, GCNT1, GDI1, GDI2, GFUS, GGCT, GGH, GID4, GIPC1, GLA, GLG1, GLO1, GLOD4, GLRX3, GLUD1, GM2A, GNB1, GNPDA1, GNPNAT1, GNPTG, GOT1, GOT2, GPC1, GPI, GRB2, GRHPR, GRN, GSN, GSS, GSTO1, GSTP1, GSTT1, H1-2, H1-5, H2AC8, H2AZ2, H2BC21, H3-7, H4C2, HADH, HARS1, HAT1, HBB, HDGF, HEBP2, HEXA, HEXB, HIBADH, HIBCH, HLA-A, HLA-B, HLA-C, HMBS, HMGB1, HMGB3, HNRNPA2B1, HNRNPAB, HNRNPC, HNRNPD, HNRNPF, HNRNPK, HNRNPU, HP, HPRT1, HPX, HSP90AA1, HSP90B1, HSPA1B, HSPA4, HSPA5, HSPA8, HSPB1, HSPD1, HSPE1, HSPG2, HTRA1, HUWE1, HYOU1, ICAM5, IDE, IDH1, IDI1, IDS, IFI30, IGF2, IGFBP2, IGFBP3, IGFBP4, IGFBP5, IGFBP7, IGFBPL1, IGK, IGL, IL18, IL1RN, ILF2, INHBA, INS, IPO5, IPO7, IPO9, IQGAP1, ISG15, ISOC1, IYD, JUP, KCNK10, KCTD12, KIAA0319L, KLK10, KLK11, KLK5, KLK6, KLK7, KLK8, KLK9, KPNA4, KYAT3, LACTB2, LAMA3, LAMA5, LAMB1, LAMB2, LAMB3, LAMC1, LAMC2, LANCL1, LASP1, LCN2, LDHA, LDHB, LDLR, LFNG, LGALS1, LGALS3BP, LGALS7, LGMN, LIPA, LMAN2, LMNA, LSM2, LSM4, LSM6, LSR, LTA4H, LTBP4, LY6G5B, MAD2L1, MAGOHB, MAN2A1, MAN2B1, MAN2B2, MANBA, MANF, MAP2K1, MAP4, MAPK1, MAPRE1, MAT2A, MAT2B, MATN2, MDH1, MDH2, MDK, MEGF8, MELTF, MEMO1, MET, METRNL, MFAP5, MIF, MIF4GD, MINPP1, MMP14, MOB4, MPI, MRTO4, MSLN, MTAP, MTPN, MUC1, MUC19, MYDGF, MYH9, MYL6, NAA10, NAA25, NAA50, NACA, NACA2, NAGK, NAPA, NAXE, NEDD8, NEU1, NHP2, NID1, NIF3L1, NIT1, NIT2, NME2, NMT2, NOMO1, NPC2, NPM1, NPNT, NQO2, NUCB1, NUCLEOLIN, NUDC, NUDT1, NUDT21, NUDT5, NUTF2, OAF, OLA1, OTUB1, OVCA2, P4HB, PA2G4, PARK7, PARVA, PCBP1, PCBP2, PCMT1, PCNA, PCSK9, PDAP1, PDCD5, PDGFA, PDIA3, PDIA6, PDLIM1, PDXK, PEBP1, PEDS1-UBE2V1, PEPD, PFN1, PFN2, PGD, PGK1, PGLS, PGP, PI3, PIGB, PITHD1, PITPNA, PITPNB, PKM, PLA2G15, PLA2R1, PLAU, PLEC, PLOD2, PLS3, PNPO, POFUT1, POLR2C, POLR2E, PPA1, PPA2, PPIA, PPIB, PPIL1, PPL, PPP1CC, PPP2CA, PPP2R1A, PPP4C, PPT1, PRDX1, PRDX2, PRDX3, PRDX4, PRDX5, PRDX6, PRKACA, PRMT1, PRNP, PRPF8, PRR15L, PRSS22, PRSS23, PRSS8, PSAP, PSAPL1, PSAT1, PSIP1, PSMA1, PSMA2, PSMA3, PSMA4, PSMA5, PSMA6, PSMA7, PSMB1, PSMB10, PSMB2, PSMB3, PSMB4, PSMB5, PSMB6, PSMB7, PSMB8, PSMD10, PSMD13, PSMD5, PSMD6, PSMD9, PSME1, PSME2, PSME3, PSPH, PTGDS, PTGES3, PTGFRN, PTGR1, PTK7, PTPA, PTPRF, PTPRK, PTPRZ1, PURB, PXDN, PYCARD, QDPR, QNG1, QSOX1, QSOX2, RAB10, RAB2A, RAB7A, RAC1, RAC2, RACK1, RAN, RBBP4, RBM8A, RBP1, RDX, REXO2, RIDA, RNASE4, RNPC3, ROBO1, RPA2, RPL10A, RPL11, RPL12, RPL17, RPL18A, RPL22, RPL23A, RPL27, RPL29, RPL30, RPL38, RPL5, RPL7, RPL7A, RPL9, RPLP0, RPLP1, RPLP2, RPRD1B, RPS11, RPS12, RPS15A, RPS16, RPS19, RPS2, RPS20, RPS24, RPS25, RPS27, RPS3, RPS3A, RPS4X, RPS5, RPS7, RPS8, RPSA, RSU1, RUVBL2, S100A11, S100A13, S100A2, S100A8, S100A9, SBDS, SCAF4, SCPEP1, SDC1, SDC4, SDF4, SEC13, SECTM1, SELENOF, SEMA3C, SEMA3F, SENP6, SEPHS1, SERBP1, SERPINB1, SERPINB13, SERPINB2, SERPINB3, SERPINB4, SERPINB5, SERPINB6, SERPINB7, SERPINC1, SERPINE1, SERPINE2, SERPING1, SERPINH1, SET, SF3B5, SFN, SFRP1, SFTPD, SGCE, SH3BGRL, SH3BGRL3, SKP1, SLIT2, SLPI, SMS, SND1, SNRNP200, SNRPB, SNRPD1, SNRPD3, SOD1, SORD, SPARC, SPINT1, SPON2, SPRR1A, SPRR1B, SPTAN1, SPTBN1, SPTBN5, SRM, SRP14, SRP9, SRSF1, SRSF2, SRSF7, SSB, SSBP1, ST14, STC2, STIP1, STRAP, SUB1, SULF2, SUPT16H, SVEP1, SYNCRIP, SYNJ2, TAGLN, TAGLN2, TALDO1, TATDN1, TAX1BP3, TBR1, TCN2, TGFBI, THBS1, THBS2, TIGAR, TIMP1, TIMP2, TIMP3, TINAGL1, TIPARP, TKFC, TKT, TLN1, TMEM132A, TMOD3, TMPO, TP53I3, TPI1, TPM1, TPM3, TPM4, TPP1, TPT1, TRAP1, TRIM4, TRIM5, TSN, TSNAX, TTLL3, TUBA1B, TUBA1C, TUBA3C, TUBA4A, TUBB, TUBB2B, TUBB4B, TWF1, TWF2, TXN, TXNDC17, TXNDC5, TXNL1, U2AF2, UBA1, UBC, UBE2D2, UBE2H, UBE2I, UBE2K, UBE2L3, UBE2N, UBE2V2, UCHL1, UCHL3, UFM1, UGGT1, ULBP2, UROD, USP14, VBP1, VCL, VCP, VPS26A, VPS29, VSIG8, VTA1, WDR1, WDR5, WNT4, XPO7, XYLT2, YARS1, YWHAB, YWHAE, YWHAG, YWHAH, YWHAQ, YWHAZ, ZMYM2

Column: 12953_2014_50_MOESM2_ESM.xlsx-17_secretome_HPDE-gene_name
Genes (840): A2M, A2ML1, AARS1, ABCE1, ABHD10, ABHD14B, ABI3BP, ACAA2, ACAT2, ACLY, ACOT7, ACP1, ACTB, ACTG1, ACTN1, ACTN4, ACTR10, ACTR1A, ACTR2, ACTR3, ACY1, ACYP1, ADAM10, ADAM15, ADAM9, ADAMTS1, ADGRG1, ADGRG6, ADH5, ADK, ADPRS, ADSS2, AGA, AGBL1, AGRN, AHCY, AHSA1, AIMP2, AK1, AK2, AK3, AKR1A1, AKR1B1, AKR1C3, AKR7A2, ALDH1A1, ALDH3B1, ALDOA, ALDOC, ALYREF, ANP32A, ANP32B, ANP32E, ANXA1, ANXA2, ANXA3, ANXA4, ANXA5, APCDD1, APEX1, APLP2, APOC1, APOE, APOH, APP, ARF1, ARHGAP1, ARHGDIA, ARPC1A, ARPC2, ARPC3, ARPC5, ARPC5L, ASAH1, ASS1, ATOX1, ATP6AP1, ATP6V1C1, ATRN, B2M, B3GAT3, B4GALT1, BCAT1, BCAT2, BGN, BKGD, BLMH, BLVRA, BMP1, BPNT1, BROX, BZW1, C1QBP, C1R, C3, CA2, CAB39, CACYBP, CAD, CALR, CAND1, CANT1, CAPG, CAPZA1, CAPZA2, CAPZB, CAST, CAVIN1, CBFB, CBR1, CBX5, CCAR2, CCDC110, CCDC15, CCDC25, CCDC3, CCDC80, CCN1, CCN2, CCT2, CD109, CD44, CD81, CDC37, CDC50A, CDH1, CDH3, CDK10, CDK3, CDK6, CDV3, CEL, CELSR2, CFAP20, CFB, CFI, CFL1, CFL2, CHADL, CHID1, CHMP4B, CHST14, CIRBP, CKB, CKMT2, CLIC1, CLIC3, CLIC4, CLN5, CLSTN1, CLSTN3, CLTC, CLU, CMPK1, CNBP, CNDP2, CNOT12, CNPY2, COCH, COL12A1, COL16A1, COL18A1, COL7A1, COPE, COPS2, COPS3, COPS5, COPS6, COPS7A, COPS7B, COPS8, COTL1, CPA4, CPE, CPVL, CRABP2, CRIM1, CRIP2, CRK, CRKL, CS, CSE1L, CSNK1A1L, CSNK2A1, CSNK2A2, CSPG4, CSRP1, CST3, CST6, CSTA, CSTB, CTSA, CTSB, CTSC, CTSD, CTSH, CTSL, CTSV, CTSZ, CUTA, CXCL10, CXCL14, CXCL16, CYCS, CYFIP1, CYRIB, DAG1, DBI, DCD, DCPS, DCTN2, DCUN1D1, DDAH1, DDAH2, DDB1, DDR1, DDT, DENR, DERA, DKK3, DNAJC8, DNAJC9, DNASE2, DNMT3A, DNPH1, DPP7, DRG1, DSC2, DSC3, DSG1, DSP, DSTN, DTD1, DUT, DYNC1H1, DYNLL1, DYNLL2, ECH1, ECI1, ECM1, EEF1A1, EEF1A2, EEF1B2, EEF1D, EEF1G, EEF2, EFCAB5, EFEMP1, EFNA5, EFNB1, EFTUD2, EGFR, EIF1AD, EIF1B, EIF2B2, EIF2S1, EIF3H, EIF3I, EIF4A1, EIF4A2, EIF4A3, EIF4G1, EIF4H, EIF5A2, EIF6, ENO1, ENO2, ENO3, ENOPH1, EPPK1, ERAP1, ERAP2, ERH, ERP29, ERP44, ESD, ESYT1, EXTL2, F7, FAH, FAHD1, FAHD2B, FAM3C, FASN, FAT2, FBLN1, FBLN2, FBN1, FBXO2, FDPS, FEN1, FGFBP1, FHL2, FJX1, FKBP1A, FKBP2, FKBP3, FLG2, FLNA, FLNB, FLNC, FN1, FNTA, FRAS1, FSCN1, FST, FSTL1, FSTL3, FTH1, FUCA2, G3BP1, GAA, GALM, GALNS, GALNT2, GANAB, GAPDH, GART, GAS6, GATM, GCNT1, GDI1, GDI2, GFUS, GGCT, GGH, GID4, GIPC1, GLA, GLG1, GLO1, GLOD4, GLRX3, GLUD1, GM2A, GNB1, GNPDA1, GNPNAT1, GNPTG, GOT1, GOT2, GPC1, GPI, GRB2, GRHPR, GRN, GSN, GSS, GSTO1, GSTP1, GSTT1, H1-2, H1-5, H2AZ2, H2BC21, H3-7, HADH, HARS1, HAT1, HBB, HDGF, HEBP2, HEXA, HEXB, HIBADH, HIBCH, HLA-A, HLA-B, HLA-C, HMBS, HMGB3, HNRNPA2B1, HNRNPAB, HNRNPC, HNRNPD, HNRNPF, HNRNPK, HNRNPU, HP, HPRT1, HPX, HSP90AA1, HSP90B1, HSPA4, HSPA5, HSPA8, HSPB1, HSPD1, HSPE1, HSPG2, HTRA1, HUWE1, HYOU1, ICAM5, IDE, IDH1, IDI1, IDS, IFI30, IGF2, IGFBP2, IGFBP3, IGFBP4, IGFBP5, IGFBP7, IGFBPL1, IGK, IGL, IL18, IL1RN, ILF2, INHBA, INS, IPO5, IPO7, IPO9, IQGAP1, ISG15, ISOC1, IYD, JUP, KCNK10, KCTD12, KIAA0319L, KLK10, KLK11, KLK5, KLK6, KLK7, KLK8, KLK9, KPNA4, KYAT3, LACTB2, LAMA3, LAMA5, LAMB1, LAMB2, LAMB3, LAMC1, LAMC2, LANCL1, LASP1, LCN2, LDHA, LDHB, LFNG, LGALS1, LGALS3BP, LGMN, LIPA, LMAN2, LMNA, LSM2, LSM4, LSM6, LSR, LTA4H, LTBP4, MAD2L1, MAGOHB, MAN2A1, MAN2B1, MAN2B2, MANBA, MANF, MAP2K1, MAP4, MAPK1, MAPRE1, MAT2A, MAT2B, MATN2, MDH1, MDH2, MDK, MEGF8, MELTF, MEMO1, MET, METRNL, MFAP5, MIF4GD, MINPP1, MMP14, MOB4, MPI, MRTO4, MSLN, MTAP, MUC1, MUC19, MYDGF, MYH9, NAA10, NAA25, NAA50, NACA, NACA2, NAGK, NAPA, NAXE, NEDD8, NEU1, NHP2, NID1, NIF3L1, NIT1, NIT2, NME2, NMT2, NPC2, NPM1, NPNT, NQO2, NUCB1, NUCLEOLIN, NUDC, NUDT1, NUDT21, NUDT5, NUTF2, OAF, OLA1, OTUB1, OVCA2, P4HB, PA2G4, PARK7, PARVA, PCBP1, PCBP2, PCMT1, PCNA, PCSK9, PDAP1, PDCD5, PDGFA, PDIA3, PDIA6, PDLIM1, PDXK, PEBP1, PEPD, PFN1, PFN2, PGD, PGK1, PGLS, PGP, PI3, PIGB, PITHD1, PITPNA, PITPNB, PKM, PLA2G15, PLA2R1, PLAU, PLEC, PLOD2, PLS3, PNPO, POFUT1, POLR2C, POLR2E, PPA1, PPA2, PPIA, PPIB, PPIL1, PPL, PPP1CC, PPP2CA, PPP2R1A, PPP4C, PPT1, PRDX1, PRDX3, PRDX4, PRDX5, PRDX6, PRKACA, PRMT1, PRNP, PRPF8, PRR15L, PRSS22, PRSS23, PRSS8, PSAP, PSAPL1, PSAT1, PSIP1, PSMA1, PSMA2, PSMA3, PSMA4, PSMA5, PSMA6, PSMA7, PSMB1, PSMB10, PSMB2, PSMB3, PSMB4, PSMB5, PSMB6, PSMB7, PSMB8, PSMD10, PSMD13, PSMD6, PSMD9, PSME1, PSME2, PSME3, PSPH, PTGDS, PTGES3, PTGFRN, PTGR1, PTK7, PTPA, PTPRF, PTPRK, PTPRZ1, PURB, PXDN, PYCARD, QDPR, QNG1, QSOX1, QSOX2, RAB10, RAB2A, RAB7A, RAC1, RAC2, RACK1, RAN, RBBP4, RBM8A, RBP1, RDX, REXO2, RIDA, RNASE4, ROBO1, RPA2, RPL10A, RPL11, RPL12, RPL18A, RPL22, RPL27, RPL30, RPL38, RPL5, RPL7, RPL7A, RPL9, RPLP0, RPLP1, RPLP2, RPRD1B, RPS11, RPS12, RPS15A, RPS16, RPS19, RPS2, RPS20, RPS24, RPS25, RPS3, RPS3A, RPS4X, RPS5, RPS7, RPS8, RPSA, RSU1, RUVBL2, S100A11, S100A13, S100A2, S100A8, S100A9, SBDS, SCAF4, SCPEP1, SDC1, SDC4, SDF4, SEC13, SECTM1, SELENOF, SEMA3C, SEMA3F, SEPHS1, SERBP1, SERPINB1, SERPINB13, SERPINB2, SERPINB3, SERPINB4, SERPINB5, SERPINB6, SERPINB7, SERPINC1, SERPINE1, SERPINE2, SERPING1, SERPINH1, SET, SF3B5, SFN, SFRP1, SFTPD, SH3BGRL, SH3BGRL3, SKP1, SLIT2, SLPI, SMS, SND1, SNRNP200, SNRPB, SNRPD1, SNRPD3, SOD1, SORD, SPARC, SPINT1, SPON2, SPRR1A, SPRR1B, SPTAN1, SPTBN1, SPTBN5, SRM, SRP14, SRP9, SRSF1, SRSF2, SRSF7, SSB, SSBP1, ST14, STC2, STIP1, STRAP, SUB1, SULF2, SUPT16H, SVEP1, SYNCRIP, SYNJ2, TAGLN, TAGLN2, TALDO1, TATDN1, TAX1BP3, TBR1, TCN2, TGFBI, THBS1, THBS2, TIGAR, TIMP1, TIMP2, TIMP3, TINAGL1, TIPARP, TKFC, TKT, TLN1, TMEM132A, TMOD3, TMPO, TP53I3, TPI1, TPM1, TPM3, TPM4, TPP1, TPT1, TRAP1, TRIM4, TRIM5, TSN, TSNAX, TTLL3, TUBA1B, TUBA1C, TUBA4A, TUBB, TUBB2B, TUBB4B, TWF1, TWF2, TXN, TXNDC17, TXNL1, U2AF2, UBA1, UBE2D2, UBE2H, UBE2I, UBE2K, UBE2L3, UBE2N, UBE2V2, UCHL1, UCHL3, UFM1, UGGT1, UROD, USP14, VBP1, VCL, VCP, VPS26A, VPS29, VSIG8, VTA1, WDR1, WDR5, WNT4, XPO7, XYLT2, YARS1, YWHAB, YWHAE, YWHAG, YWHAH, YWHAQ, YWHAZ, ZMYM2

Column: 12953_2014_50_MOESM2_ESM.xlsx-18_crude_EVs_30µg_HPDE-gene_symbol
Genes (1103): A2M, A2ML1, AAAS, AARS1, AARSD1, AASDHPPT, ABCA13, ABCE1, ABHD14B, ABI3BP, ACADVL, ACAT1, ACLY, ACO1, ACTA1, ACTA2, ACTB, ACTBL2, ACTG1, ACTN1, ACTN4, ACTR1A, ACTR2, ACTR3, ADAM10, ADAMTS1, ADGRG4, AGK, AGRN, AGTRAP, AHCY, AHNAK, AHSA1, AIFM1, AIMP2, AK1, ALDH1A3, ALDOA, ALDOC, ALX4, ANXA1, ANXA13, ANXA2, ANXA3, ANXA4, ANXA5, AP1B1, AP1G1, AP1S1, AP2A1, AP2B1, AP2S1, APEH, APEX1, API5, APLP2, APOA2, APOE, APOH, APOM, APP, APRT, ARCN1, ARF1, ARF3, ARF4, ARF5, ARF6, ARHGAP1, ARHGAP24, ARHGDIA, ARL6IP1, ARL8B, ARPC2, ARPC3, ARPC5, ARRDC1, ASNS, ASS1, ATIC, ATP1A1, ATP1B3, ATP5F1B, ATP6V0C, ATP6V1A, ATRN, AZGP1, B2M, B3GAT3, B4GALT1, B4GALT4, BABAM2, BAG2, BANF1, BASP1, BCAM, BCAP31, BCAS1, BGN, BID, BLOC1S1, BMP1, BRD1, BST2, BUB3, BZW1, BZW2, C19orf18, C1QBP, C1R, C1orf50, C3, CAB39, CAD, CAND1, CAND2, CAP1, CAPN1, CAPN2, CAPNS1, CAPZA1, CAPZB, CASP14, CAV1, CBR1, CBX5, CCBE1, CCDC141, CCDC3, CCDC80, CCN1, CCT2, CCT3, CCT5, CCT6A, CCT7, CCT8, CD109, CD151, CD44, CD46, CD59, CD63, CD81, CD82, CD9, CD93, CD99, CDC16, CDH1, CDK10, CDK2, CELSR2, CFAP263, CFAP45, CFB, CFH, CFI, CFL1, CFL2, CGNL1, CHMP4B, CHST14, CIAO1, CKB, CKMT1A, CLDN1, CLDN7, CLDN9, CLIC1, CLIC4, CLSTN1, CLSTN3, CLTB, CLTC, CLU, CMPK1, CMTM1, CNBP, CNGB1, CNN2, CNOT7, COCH, COL12A1, COL16A1, COL18A1, COL4A2, COL4A5, COL7A1, COLGALT1, COPB1, COPB2, COPG1, COPS2, COPS3, COPS4, COPS5, COPS6, COPS7A, COPS7B, COPS8, COPZ1, COQ6, CORO1B, CORO1C, CPA4, CPVL, CRABP2, CRYAB, CRYZ, CS, CSE1L, CSNK1E, CSNK2A1, CSNK2A2, CSTB, CTNNA1, CTNND2, CTPS1, CTSA, CTSB, CTSC, CTSD, CTSF, CTSH, CTSV, CWF19L2, CXCL14, CYFIP1, CYRIB, CYSTM1, DARS1, DCAF7, DCD, DCPS, DCTN5, DCXR, DDAH1, DDAH2, DDB1, DDX3X, DDX5, DEFA1, DENND2A, DERA, DHX9, DIP2B, DNAJA1, DNAJA2, DNAJB1, DNAJB11, DNPEP, DSC3, DSG1, DSP, DSTN, DUSP23, DYNC1H1, DYNLL1, DYNLL2, DYNLT3, ECH1, ECI1, ECPAS, EEF1A1, EEF1A2, EEF1D, EEF1E1, EEF1G, EEF2, EFEMP1, EFNB1, EFTUD2, EGFR, EGLN3, EHD1, EHD2, EHD4, EIF2AK2, EIF2S1, EIF2S3, EIF3A, EIF3B, EIF3C, EIF3D, EIF3E, EIF3F, EIF3G, EIF3H, EIF3I, EIF3K, EIF3L, EIF3M, EIF4A3, EIF4G1, EIF5A, EIF6, ELAVL1, ELOC, ENO1, EPCAM, EPHA10, EPPK1, EPRS1, ERAP1, ERP44, ETFA, EXPH5, EXT1, EXTL2, EZR, F11R, F3, FABP5, FAM184A, FARSA, FARSB, FASN, FAT2, FAXC, FBLN1, FBLN2, FBN1, FBXO2, FDPS, FEN1, FGFBP1, FIGNL1, FJX1, FKBP4, FLG2, FLNA, FLNC, FN1, FN3KRP, FNTA, FOXL2NB, FSCN1, FST, FTH1, FTL, FUCA2, GAL3ST2, GALNT2, GANAB, GAPDH, GAS6, GBA1, GBP1, GCLC, GCN1, GET4, GGH, GIPC3, GLB1, GLG1, GLOD4, GLRX3, GLUD1, GLUL, GMFB, GMPR2, GNAI2, GNAI3, GNAS, GNB1, GNB2, GNG12, GNG5, GNPDA1, GNPNAT1, GOLGA7, GOT1, GOT2, GPC1, GPI, GPN1, GPX4, GRHPR, GRN, GSN, GSTO1, GSTP1, GYG1, H1-0, H1-3, H1-4, H1-5, H2AC12, H2AC18, H2AC21, H2AC25, H2AZ2, H2BC12L, H2BC21, H2BC5, H3-3A, H3-5, H3C12, H3C14, H4C2, HADH, HARS1, HAT1, HBB, HBD, HDAC1, HDLBP, HEXA, HEXB, HIBADH, HIBCH, HLA-A, HLA-B, HLA-C, HLA-DQA1, HNRNPA1, HNRNPA3, HNRNPAB, HNRNPC, HNRNPCL1, HNRNPD, HNRNPF, HNRNPK, HNRNPL, HNRNPM, HNRNPR, HNRNPU, HP, HPR, HPRT1, HPSE, HPX, HRH4, HSP90AA1, HSP90AB1, HSP90B1, HSPA4, HSPA5, HSPA8, HSPA9, HSPB1, HSPBP1, HSPD1, HSPE1, HSPG2, HTRA1, HUWE1, HYOU1, IARS1, IDH1, IFI30, IFITM2, IFITM3, IFT140, IGF2, IGF2R, IGFBP3, IGFBP7, IGK, IGL, IGSF8, ILF3, IMPDH2, INHBA, INS, IPO5, IPO7, IPO9, IQGAP1, ISG15, ITGA3, ITGA6, ITGB1, ITGB4, ITM2B, ITSN2, JUP, KARS1, KCNH7, KCTD12, KLK7, KLKB1, KPNA2, KPNA4, KPNB1, KRAS, KYAT3, LAMA1, LAMA3, LAMA5, LAMB1, LAMB2, LAMB3, LAMC1, LAMC2, LAMP2, LANCL1, LARS1, LASP1, LDHA, LDHAL6A, LDHB, LDLR, LFNG, LGALS1, LGALS3BP, LGALS7, LGMN, LIPA, LIPG, LMAN2, LMNA, LOXL2, LRIG1, LRPPRC, LSM6, LSM8, LTA4H, LTF, LY6G5B, LYPLAL1, LYZ, MAGOH, MANBA, MAPK1, MAT2A, MAT2B, MATN2, MCM2, MCM7, MDC1, MDH1, MDH2, MDK, ME1, ME2, MEGF8, MEST, MFGE8, MGAT1, MIF, MMP14, MMP9, MOB1A, MORC4, MPHOSPH10, MRC2, MRPL51, MSN, MTHFD1, MTMR3, MUC16, MUC5AC, MVB12A, MVP, MYBBP1A, MYD88, MYH1, MYH10, MYH9, MYL6B, MYO1B, MYO1C, MYOM3, NAA15, NAA25, NAA50, NAGK, NANS, NAPA, NARS1, NAXE, NCF2, NEO1, NIBAN2, NID1, NIF3L1, NLE1, NME2, NNMT, NOLC1, NONO, NOP56, NOTCH3, NPEPPS, NPM1, NPNT, NPW, NRAS, NSDHL, NT5C, NT5C3A, NT5E, NTN1, NTN4, NUCLEOLIN, NUDT21, NUMA1, OAF, OAT, OLA1, OLFML2A, OSGEP, OTUB1, P4HB, PA2G4, PABPC5, PAFAH1B1, PAFAH1B2, PAFAH1B3, PAICS, PAK3, PARP2, PCBP1, PCBP2, PCK2, PCNA, PCNT, PCSK9, PCYT2, PDCD6, PDCD6IP, PDE4D, PDIA3, PDIA4, PDIA6, PDXK, PEDS1-UBE2V1, PERP, PFDN4, PFN1, PFN2, PGAM2, PGD, PGK1, PGLS, PGM2, PGRMC2, PHF21B, PHLDA3, PITPNB, PKD1, PKM, PLA2R1, PLAU, PLEC, PLEKHA6, PLP2, PLS3, PLSCR1, PLSCR3, PLTP, PLXNB3, POLD1, POLR1C, POLR2C, POLR2E, POLR2H, PPA1, PPA2, PPIA, PPIB, PPIH, PPP1CA, PPP1CC, PPP2CA, PPP2R1A, PPP2R2B, PPP2R5D, PPP5C, PRCP, PRDX1, PRDX2, PRDX4, PRDX5, PRDX6, PREP, PRKAG1, PRKDC, PRMT1, PRMT5, PROS1, PRPF19, PRPF8, PRR15L, PRSS23, PSAP, PSAT1, PSEN1, PSMA1, PSMA2, PSMA3, PSMA4, PSMA5, PSMA6, PSMA7, PSMB1, PSMB10, PSMB2, PSMB3, PSMB4, PSMB5, PSMB6, PSMB7, PSMB8, PSMB9, PSMC1, PSMC2, PSMC3, PSMC4, PSMC6, PSMD10, PSMD11, PSMD12, PSMD13, PSMD14, PSMD2, PSMD3, PSMD5, PSMD6, PSMD7, PSME1, PSME2, PSME3, PTGES3, PTGFRN, PTGR1, PTPA, PTPRF, PURB, PXDN, PYGB, PYGL, PYGM, QSOX1, RAB10, RAB11A, RAB14, RAB15, RAB1A, RAB21, RAB28, RAB2A, RAB33B, RAB35, RAB5A, RAB5B, RAB5C, RAB6B, RAB7A, RAC1, RAD50, RALA, RALY, RAN, RAP1A, RAP1B, RAP2B, RARS1, RB1, RBBP7, RBBP9, RBM18, RBX1, RCC2, REPS2, REST, RHOA, RHOC, RHOG, RMC1, RNFT2, RNH1, RNPEP, RO60, RPA1, RPA2, RPA3, RPAP3, RPL10, RPL11, RPL12, RPL13, RPL13A, RPL14, RPL15, RPL18, RPL18A, RPL19, RPL21, RPL22, RPL23, RPL23A, RPL24, RPL26, RPL27, RPL27A, RPL28, RPL3, RPL30, RPL31, RPL32, RPL34, RPL35A, RPL36, RPL36A, RPL37A, RPL4, RPL5, RPL6, RPL7, RPL7A, RPL8, RPL9, RPLP0, RPLP1, RPLP2, RPS10, RPS11, RPS12, RPS13, RPS14, RPS15A, RPS16, RPS18, RPS19, RPS2, RPS20, RPS21, RPS23, RPS24, RPS25, RPS27, RPS27L, RPS29, RPS3, RPS3A, RPS4X, RPS5, RPS6, RPS7, RPS8, RPS9, RPSA, RRAS, RRAS2, RREB1, RTN3, RTN4, RUVBL1, RUVBL2, S100A10, S100A11, S100A13, S100A14, S100A16, S100A2, S100A6, S100A8, S100A9, SAA1, SCAMP4, SCAPER, SCPEP1, SCRN1, SDC1, SDC4, SDCBP, SDF4, SEC14L1, SEC16B, SEC23A, SEC23IP, SELENOF, SEMA3A, SEMA3C, SEMA3F, SEMA6C, SEPTIN7, SEPTIN9, SERBP1, SERPINB1, SERPINB10, SERPINB3, SERPINB5, SERPINB7, SERPINE1, SERPINE2, SERPINH1, SET, SF3B1, SF3B3, SF3B5, SF3B6, SFN, SFRP1, SFT2D2, SH3GL1, SHMT2, SHROOM3, SKP1, SLC16A3, SLC1A5, SLC2A1, SLC35B2, SLC3A2, SLC44A2, SLC7A5, SLIT2, SLPI, SMC3, SMG6, SMIM7, SNAP91, SNRNP200, SNRNP70, SNRPD1, SNRPD2, SNRPD3, SNRPE, SNRPF, SNRPG, SNU13, SORL1, SPARC, SPATA7, SPON2, SPRR1A, SPRR1B, SPRR2G, SPRR3, SPTBN1, SPTBN2, SRCAP, SRI, SRM, SRP14, SRP19, SRP72, SRP9, SRRM1, SRRM2, SRSF1, SRSF3, SSBP1, STARD10, STAT1, STC2, STIP1, STK36, STOM, STX4, STXBP2, SUB1, SUCLG2, SULF2, SULT2B1, SUPT16H, SVEP1, SYNCRIP, SYNGR2, TACC2, TACO1, TACSTD2, TAGLN, TAGLN2, TALDO1, TARS1, TBR1, TCOF1, TCP1, TDRD7, TEKT2, TENT5D, TEX15, TFG, TGFB1, TGFBI, TGM3, THBS1, THBS2, TIGAR, TIMP1, TIMP2, TIMP3, TINAGL1, TJP1, TKT, TMBIM1, TMED10, TMED2, TMEM109, TMEM132A, TNC, TNPO1, TOLLIP, TOP1, TOP2A, TOR1B, TP53I3, TPD52L2, TPI1, TPM3, TPMT, TPP1, TPP2, TRAP1, TRAPPC3, TRIM28, TRIM29, TRIP11, TRMT112, TSG101, TSN, TSNAX, TSPAN14, TSPAN4, TSPAN6, TTBK1, TTLL3, TTN, TTYH3, TUBA1A, TUBA1B, TUBA1C, TUBA3C, TUBA4A, TUBB, TUBB2A, TUBB2B, TUBB3, TUBB4B, TUFM, TXN, TXNDC5, UBA1, UBA5, UBA52, UBC, UBE2C, UBE2D4, UBE2K, UBE2L3, UBE2M, UBE2N, UBE2Z, UBL5, UBR1, UBR4, UBXN1, UCHL1, UGGT1, UGP2, UPP1, UQCC1, USO1, UTF1, UVRAG, UXS1, VAMP3, VAMP8, VAT1, VBP1, VCAN, VCL, VCP, VPS13C, VPS25, VPS26A, VPS28, VPS29, VPS35, VPS37B, VPS45, VWA1, WDR26, WDR77, WDR82, WDR91, WNT4, XAGE1B, XPO1, XPO7, XPOT, XRCC5, XRCC6, YARS1, YBX1, YWHAB, YWHAE, YWHAG, YWHAH, YWHAQ, YWHAZ, ZC3H13, ZC3H15, ZFYVE27, ZNF235, ZNF607, ZNF878, ZNF99, ZSCAN16
